Paper: PMC5636965
Gene lists read by software from the paper's tables and supplementary files (Rummagene). Names were converted to human gene symbols, whatever the organism studied; row order is not kept.

Column: cddis2017382x3.docx-1-Supplementary_Table_S2_Primers_used_in_this_study
Caption: Click here for additional data file
Genes (15): BEST1 CTNNB1 GAPDH KRT18 LRAT MERTK MITF NANOG POU5F1 RLBP1 RPE65 SOX2 TJP1 TUNAR ZNF503
